Paper: PMC11041837
Gene lists read by software from the paper's tables and supplementary files (Rummagene). Names were converted to human gene symbols, whatever the organism studied; row order is not kept.

Column: main.nxml-Table_1-Genotype
Genes (11): CACNA1C, CACNA2D1, CACNB2, KCNE1, KCNE2, KCNJ2, KCNJ5, KCNQ1, SCN4B, SCN5A, SLC4A3
